Gene lists read by software from the paper's tables and supplementary files (Rummagene). Names were converted to human gene symbols, whatever the organism studied; row order is not kept.

Genes (46): AKT1, ATM, ATR, CAMK1, CAMK2B, CAMKK2, CHEK1, CHEK2, CLK1, DAPK1, DMPK, DYRK1A, EIF2AK3, GRK2, GRK3, HAL, IRAK1, MAP3K13, MAP4K5, MAPK8, MARK1, MELK, MOS, MSN, MTOR, PASK, PDK1, PHKA2, PIM1, PKN1, PLK1, PRKCA, PRKCD, PRKCI, PRKD1, PRKDC, PRKG1, SGK1, SIK2, SLK, TBK1, TP53RK, TTK, VRK1, VRK2, ZHX2
Column: 41380_2023_2231_MOESM4_ESM.xlsx-Kinomics_KRSA-EEvSH; 41380_2023_2231_MOESM4_ESM.xlsx-Kinomics_KRSA-ERvSH; 41380_2023_2231_MOESM4_ESM.xlsx-Kinomics_KRSA-ERvEE

Genes (190): ABL2, ADAM17, ADCY8, ADCYAP1, ADORA2B, ADRB1, ADRB2, APC, ATP5F1D, ATP5F1E, ATP5MC1, ATP5MC3, ATP5ME, ATP5MG, ATP5PD, ATP5PO, BCL2, BMPR2, BRAF, CCL19, CCR5, CD74, CHRM3, CHRNA7, CHRNB2, CNR1, COX4I1, COX5A, COX5B, COX6A1, CRHR1, CRK, CX3CR1, CXCL12, CXCR4, DLG1, DRD2, EDN1, EDN3, EDNRB, EFNA5, ENO4, EPHA4, ERBB2, FGFR2, FYN, FZD5, GHRL, GNAI1, GNAQ, GNB1, GNG5, GNG7, GNGT2, GRIN2A, GRIN2D, GSK3B, GTF2H3, GTF2H4, GTF2H5, HTR1B, HTR2A, HTR2C, ICAM1, IGF1R, ITGA4, ITGB2, ITGB3, KALRN, KDR, LCK, LPAR1, LYN, MAPK1, MEF2C, MET, MRPS11, MT-ATP6, NCKAP1L, NDUFA12, NDUFA13, NDUFA7, NDUFA8, NDUFAB1, NDUFB6, NDUFB8, NDUFB9, NDUFS6, NDUFS8, NDUFV1, NDUFV2, NDUFV3, NF1, NLGN3, NOD2, NOS1, P2RX7, P2RY1, P2RY2, PDE4D, PDGFRA, PDPK1, PIK3CG, PIK3R1, PLCB3, POLR2E, POLR2F, POLR2G, POLR2I, POLR2J, POLR2K, PRKCA, PRKCE, PRKCQ, PSEN1, PTEN, PTGER3, PTPN6, RELN, RPA2, RPL11, RPL13, RPL14, RPL15, RPL17, RPL18, RPL18A, RPL19, RPL22, RPL22L1, RPL23, RPL24, RPL27, RPL27A, RPL29, RPL3, RPL30, RPL31, RPL32, RPL35, RPL36A, RPL36AL, RPL37, RPL3L, RPL4, RPL5, RPL6, RPL7, RPL8, RPL9, RPLP0, RPS11, RPS13, RPS15, RPS15A, RPS16, RPS18, RPS19, RPS20, RPS23, RPS24, RPS27, RPS27A, RPS27L, RPS28, RPS29, RPS3, RPS3A, RPS4X, RPS4Y2, RPS5, RPSA, SEMA3A, SERPINE1, SFRP1, SLC8A1, SMAD4, SYK, TAC1, TACR1, TGFB2, TGFBR1, TGFBR2, TIAM1, TLR2, TLR9, TRAF6, UBA52, VEGFA, WNT5A
Column: 41380_2023_2231_MOESM7_ESM.xlsx-Exp_2_LE_Genes-EEvSH

Genes (193): ADA, ADRB1, AFDN, AGT, AKAP5, APBA1, APP, ATP5F1D, ATP5F1E, ATP5MC1, ATP5MC2, ATP5ME, ATP5MG, ATP5PD, ATP5PO, BDNF, BMP2, BMP4, CACNA1A, CACNA1B, CACNA1C, CACNA1D, CACNA1E, CACNA1F, CACNA2D1, CACNB2, CACNB4, CAMK2A, CDK5R1, CHRNA7, CHRNB2, CNR1, CNTN2, COX4I1, COX5A, COX5B, COX6A1, CRK, CTNNB1, DGKI, DLG1, DLG2, DNM1L, DNM3, EFNA5, EPHA4, EPHA7, GNAI1, GNAQ, GRIA1, GRIA3, GRID2, GRIN2A, GRIN3A, GSK3B, H2AX, H2BC12, H2BC26, HCN1, HCN4, HTR1B, IGF1, IL1RAPL1, KALRN, KCNA1, KCNA3, KCNA4, KCNAB2, KCNH1, KCNJ2, KCNJ3, KCNMA1, KCNQ1, L1CAM, MAP1B, MAPK1, MAPK8, MECP2, MRPS11, MT-ATP6, MT-ND4, MYO5B, NDUFA12, NDUFA7, NDUFB8, NDUFB9, NDUFC2, NDUFS7, NDUFS8, NDUFV2, NDUFV3, NLGN1, NLGN2, NLGN3, NRG1, NRP1, NRXN1, NTRK3, OPRM1, P2RX3, P2RX7, PAFAH1B1, PARK7, PDPK1, PICALM, PIK3R1, PLCB1, POLE2, PPP1R9A, PRKCA, PRKCB, PSEN1, PTEN, PTK2, PTPRS, RAB3A, RFC2, RFC3, RIMS1, RPA3, RPL11, RPL13, RPL14, RPL15, RPL17, RPL18, RPL18A, RPL19, RPL22, RPL22L1, RPL23, RPL24, RPL26, RPL27, RPL27A, RPL29, RPL3, RPL30, RPL31, RPL32, RPL35, RPL36A, RPL36AL, RPL37, RPL3L, RPL4, RPL5, RPL6, RPL7, RPL8, RPL9, RPLP0, RPS11, RPS12, RPS13, RPS15, RPS15A, RPS16, RPS18, RPS19, RPS20, RPS23, RPS24, RPS27, RPS27A, RPS28, RPS29, RPS3, RPS3A, RPS4X, RPS4Y2, RPS5, RPSA, SCN8A, SEMA3A, SHANK1, SHH, SHISA6, SLIT2, SLITRK1, SNAP91, SYNJ1, SYT1, SYT2, SYT7, TIAM1, TRPC5, TRPC6, UBA52, UNC13A, UNC13B, UQCRB, WNT5A
Column: 41380_2023_2231_MOESM7_ESM.xlsx-Exp_2_LE_Genes-ERvSH

Genes (194): ABCC8, ADA, ADAM17, ADM, ADORA2A, ADORA2B, ADRA1B, ADRA2A, ADRB2, AGT, AIF1, AKAP9, ANXA2, APOE, ARG1, ASH1L, ATP2B1, ATP4A, AVPR1A, BAZ2A, BCL2, BCL6, BMP2, BMP4, BRIP1, BTK, C3, CACNA1A, CACNA1B, CACNA1C, CACNA1E, CACNA1F, CACNA1H, CACNB4, CATSPER2, CATSPERD, CCL19, CD14, CD24, CD300A, CD38, CD4, CD40, CD44, CD81, CD86, CFAP157, CFAP44, CHRNA7, CITED2, CRHR2, CX3CR1, CXCL13, CXCR4, CYP1B1, DLG2, DMC1, DRD2, EDN3, EDNRB, EGR1, F2R, FAS, FCER1G, FCGR2A, FCGR2B, FGFR2, FOXC1, FSCN3, FZD5, GHSR, GJA1, GLRA1, GRIA1, GRIA3, GRIK3, GRIN2A, HCN1, HMOX1, HPN, HTR1B, IGF2, IL15, IL1RN, IL33, IL4R, ITGA4, ITGB2, ITGB3, KCNA1, KCNA3, KCNA4, KCNAB2, KCNC3, KCND3, KCNE4, KCNF1, KCNG1, KCNG2, KCNG3, KCNIP2, KCNIP4, KCNJ3, KCNJ6, KCNK10, KCNK4, KCNK5, KCNMA1, KCNMB2, KCNN2, KCNQ2, KCNQ3, KCNQ5, KCNS1, KCNS3, KCNT2, KCNV2, LCK, LEF1, LEPR, LGALS9, LRRK2, LYN, MEI1, MEIOC, MMP2, NALCN, NCKAP1L, NEFL, NLGN1, NLRP3, NOD2, NOS1, NOS3, NPPA, NTSR1, OPRM1, P2RX1, P2RX2, P2RX3, P2RX4, P2RY1, P2RY2, PDGFRA, PF4, PPP1R9A, PRDM8, PRKCG, PRKCQ, PTAFR, PTGER3, PTGER4, PTPN6, PTPRC, PYCARD, RAD51C, ROPN1L, RYR2, SCN4A, SCN8A, SDC4, SETDB2, SFRP1, SHISA6, SLC12A5, SLC12A6, SLC12A7, SLC12A8, SLC24A2, SLC26A3, SLC9A2, SLC9A4, SLC9A7, SMO, SPEF2, SUV39H2, TAC1, TACR1, TAF7L, TGFB2, TGFBR1, THBS1, TLR2, TLR4, TLR6, TLR9, TNFSF4, TNP2, TRPC7, TRPV4, TWIST1, TYROBP, VEGFA, VSIR
Column: 41380_2023_2231_MOESM7_ESM.xlsx-Exp_2_LE_Genes-ERvEE

Genes (193): ACKR4, ACVR1, ADA, ADCYAP1, ADORA1, ADORA2A, ADORA2B, ADRA1B, ADRA1D, ADRA2B, ALB, AMN, ANXA1, APOL3, AQP5, ARG1, ATP7A, AURKB, AVPR1A, BAK1, BCL2, BLM, BMP4, BMP7, BTK, CADM1, CALCA, CASQ2, CASR, CCL19, CCNA2, CD19, CD244, CD300A, CD3E, CD4, CD44, CD46, CD74, CD80, CD86, CDC20, CDK1, CDK15, CDK2, CDK4, CDKN1A, CEL, CENPF, CNR1, CNR2, COLEC11, CRH, CTCF, CTSC, CXCR1, CXCR4, CYP26B1, CYP27B1, DIS3L2, DLL4, DPP4, DRD2, DSCC1, EDN1, EDN3, EDNRA, ELN, EPHB6, ERF, ESCO2, EYA1, F2RL2, FADD, FAM20A, FES, FGF10, FGF21, FOLR2, FOS, FOXC1, FOXC2, FOXO1, FOXP3, GIMAP5, GJB5, GLP1R, GNAL, GNG5, GPR17, GPR183, GPS2, GRHL2, GZMM, HASPIN, HES1, HFE, HHEX, HMGCS2, HPX, HSPA1A, HTR1D, ICAM1, IGF1, IGF2, IGFBP2, IL12A, IL2RG, INCA1, ITGB3, ITGB4, JAG1, JHY, KCNE3, KCNE4, KCNQ1, KIF23, KIF4A, KIFC1, KLHDC9, KNL1, LCN2, LLGL2, LPAR1, LRWD1, MAPK3, MCM8, MCM9, MICB, MKS1, MSR1, MYO1G, NABP2, NDC80, NECTIN1, NFATC2, NFATC3, NOG, NOS2, NRP1, NSUN6, NTF3, ONECUT1, OPRD1, OPRM1, OXTR, P2RX1, P2RY1, P2RY2, P2RY4, P2RY6, PAWR, PDE4D, PENK, PERP, PIBF1, PINX1, PLK1, PLN, PPARGC1A, PRKCD, PTGER3, PYCARD, RAD21L1, RC3H1, REC8, RGS4, RUNX1, RXFP3, SCN5A, SGO1, SPARC, SPN, STAG3, STAT5B, SYCP3, SYK, TAC1, TAC3, TACR3, TBX1, TGFB2, TLR4, TLR9, TMEM38B, TNF, TNFSF13B, TRDN, TRPV1, TRPV4, VAV3, ZAP70, ZC3H12D
Column: 41380_2023_2231_MOESM7_ESM.xlsx-Exp_3_LE_Genes-EEvSH

Genes (188): ACE2, ACTA2, ACTN3, ADCY7, ADORA3, ADRA2B, AGER, AIM2, AK9, ALDOB, ALOX12, ALOX15, ALOX15B, ALOX5AP, ANKRD1, ANXA1, ARPC1B, ATP6V1B1, ATP7A, AVPR1A, B3GNT6, B3GNT8, BCL2, BHMT, BMP2, BMP4, C5AR1, CALCA, CALCR, CAPN3, CASQ1, CASQ2, CCL11, CCL19, CCL24, CCR5, CD109, CD14, CD226, CD28, CD34, CD40, CD80, CD86, CEACAM1, CGAS, CLDN1, CLIC2, CNR2, CXCL16, CXCR1, CYBA, CYP11A1, DES, DNMT3B, DSP, ENO4, EPOR, F2RL1, F2RL2, FASLG, FBLIM1, FGF10, FGF2, FGF5, FGR, FKBP6, FOXP3, GAPDHS, GCG, GCKR, GFER, GHSR, GIMAP5, GLA, GLRA1, GNA14, GNAL, GNB3, GNB4, GNB5, GNG12, GNG4, GNG5, GPR183, GRK1, HDAC1, HLX, HPGDS, HRC, HSPA1A, ICAM1, IL11, IL23A, IL4R, INHBA, IRF3, IRGM, ITGA1, ITGA2B, ITGB3, JPH1, KCNA5, KLHL41, LIF, LOXL3, LTC4S, MAGOH, METTL4, MMP14, MMP2, MMP9, MMRN1, MOV10L1, MYH7, MYL9, MYLK3, MYOM1, NECTIN1, NLRC5, NOD2, NRAP, NTF3, NUP155, NUP214, OBSCN, ONECUT1, OPRM1, PABPN1, PERP, PF4, PGLYRP1, PGM5, PHACTR2, PLA2G4A, PLCB2, PLD6, PLEK, PLG, PLSCR1, PRKCQ, PTGER4, PVR, RARA, RGN, RIPK1, RPE65, RYR1, SCNN1A, SERPINE1, SFRP2, SIGLEC1, SIVA1, SLC34A1, SMAD7, SNRNP70, SOX17, SPHK1, SPN, SRSF10, STAP1, STAT5A, STING1, SYK, SYT2, SYT8, TBXAS1, TDRD1, TDRD12, TH, TIRAP, TLR3, TLR4, TLR9, TNF, TNFRSF11A, TNFRSF1A, TNFSF4, TNNT1, TRDN, TRPV4, TSLP, TSPO, VAMP8, VAV3, VEGFC, WAS, ZC3H12A
Column: 41380_2023_2231_MOESM7_ESM.xlsx-Exp_3_LE_Genes-ERvSH

Genes (194): ABCC2, ACE2, ADA, ADM, ADORA1, ADORA2A, ADORA2B, ADRA1D, ALDH1L2, ALKBH2, AMH, AMN, ANXA1, APOBEC1, APOBEC2, ASS1, ATM, ATRX, BARD1, BCL2, BMI1, BMP2, BMP7, BTK, C5, CALCR, CASR, CASTOR2, CCNA2, CCND2, CCNF, CCNJL, CCNQ, CCT2, CCT5, CD300A, CD3E, CD44, CD55, CD6, CD74, CD80, CDK5RAP1, CDKN1A, CDKN2B, CDKN2C, CEACAM1, CLCF1, CNR1, CP, CRH, CRHR1, CRY1, CRYM, CXCR4, CYBA, DDIT4, DNAJC15, DNMT3B, DPP4, DRD2, DRD5, EDN1, EEF1B2, ENPEP, F2RL1, FADD, FAS, FBXO4, FKBP6, FLT3LG, GAPDHS, GCG, GCKR, GFM1, GLP1R, GNAS, GNPDA2, GPER1, GTPBP2, HAS2, HEXIM2, HHEX, HLX, HMBOX1, HSPB1, HTR1A, HTR6, IGF1, IL23A, IL2RG, IL33R, INCA1, ITGAL, ITGB3, JAG1, KISS1R, KLF4, LIF, LOXL3, MAP2K7, MAP3K4, MAPK1, MAPK15, MAPK3, MAPKAPK5, MOV10L1, MTRR, NABP2, NAF1, NELFB, NFATC2, NFKBIZ, NHERF4, NLRP3, NMB, NOD2, NOS3, NPY, NTS, NTSR1, NUPR1, OPRD1, OPRM1, OSR1, OXTR, P2RY1, P2RY6, PARN, PARP1, PDE12, PDE2A, PDE5A, PFKFB1, PID1, PIK3R6, PKIB, PLD6, PML, PNKP, POT1, PPIF, PRKCD, PRKCQ, PRMT7, PTGER2, PTGER3, PTGS1, PYCARD, RAMP3, RGS4, RPL32, RPL38, RPL7A, RTEL1, RUNX1, SERPINE1, SFRP1, SIRT6, SLC11A1, SLC23A1, SPN, SPP1, STAT5A, TACR1, TBXA2R, TCEA3, TCP1, TDRD1, TDRD12, TDRD5, TDRD9, TET1, TFPI2, TGFB2, TGFB3, THBS1, TIGAR, TIRAP, TLR9, TNF, TNFSF4, TNFSF9, TNKS2, TP53, TRH, TRPA1, TRPM4, TRPV1, TRPV4, TSPO, TUFM, ZAP70, ZC3H12A
Column: 41380_2023_2231_MOESM7_ESM.xlsx-Exp_3_LE_Genes-ERvEE

Genes (18): BCL2, C2, C3AR1, CCL19, CCL24, CCR1, CXCR5, EGR1, FAS, IKBKG, IRF8, MAP3K8, NFKBIZ, P2RY1, PYCARD, TLR7, TLR9, TNFSF4
Column: 41380_2023_2231_MOESM8_ESM.xlsx-Sheet1-Microglia-Related_Genes

Genes (18): ADAMTS16, ANXA2, CAPN6, CD44, CD74, CTSE, ITGA2, ITGAL, ITGAM, ITGAV, ITGB2, ITGB3, KLK10, KLK7, KLRC3, LGALS3, MMP2, MMP3
Column: 41380_2023_2231_MOESM8_ESM.xlsx-Sheet1-Matrix-Related_Genes

Paper: PMC10914625
